Source: Rummagene, which extracts columns of genes from supplementary tables. Genes are given as human symbols even where the study used another organism, and not in the table's order.

Genes (269): PTGES, HIF1A, LIMK1, CAD, ALDH1B1, PKMYT1, CDC25A, AKR1B10, MIF, SLC25A13, NDUFS6, PSMB4, PKM, TH, GJB4, FOXM1, GJB3, TUBB, PSMA4, CACNG7, RALB, DARS2, PSMB7, ACLY, TNFSF11, PORCN, NSDHL, PSAT1, EBP, GSS, NDUFB4, PADI1, B4GALT4, SLC6A8, SHMT2, KCND2, EPHA1, CENPE, ENPP1, CANT1, ACAN, CYCS, CCNA2, PLK4, ADIPOR2, ACP1, MDH2, MMP10, LDHA, CDK4, PSMA7, ATP2A2, ACTB, PLK1, SLC2A1, CDK6, B4GALT1, DNMT3B, SULT2B1, SLC5A6, NDUFA9, YARS2, TACC3, WDR5, COL1A1, TTK, INCENP, SLC52A2, HMMR, PSMB3, KCNN4, NPEPPS, TUBB6, PLOD1, CDC25C, P4HA1, F2, PRC1, PAICS, SIGMAR1, GART, MOCOS, SMOX, KCNMB4, PSMB5, PPIF, SLC7A11, GSK3A, SMS, HK2, PSMD2, DNM1L, S100P, TRPA1, SLC7A1, ACSL3, CHRNA5, UBE2N, CHEK2, CSNK1E, RARG, SLC16A1, CCNE1, ALDH18A1, YES1, GPI, PRMT1, PPAT, KIF18A, ALDH3B2, MDH1, TUBB3, COX8A, CASP3, PYCR1, TUBA4A, CTPS1, PPIC, SLC16A3, MMP3, NOX4, PYGL, BMP1, MMP14, F12, PGD, GMPS, MAP2K1, ITGAV, ITGA5, ITGB1, BDKRB1, G6PD, MYLK2, GPX8, MTHFD2, PAK4, PLAUR, EIF4G1, RAD51, NDUFB3, DKK1, BIRC5, P4HB, CDA, CTSV, S100A2, VDAC2, PSMD1, CTSL, GOT2, NAMPT, CARM1, GAST, VCAN, TUBG1, RIPK2, PANX1, CDC7, KCNK6, PI3, TOP2A, POLE2, CHEK1, NDUFA12, ARPC1B, POLE, EGLN3, CXCL8, GLRX2, UCK2, GAPDH, PRMT5, POLD1, KCNF1, RRM1, KRT7, NPSR1, CA9, TUBA1B, RAC1, KIF11, AURKB, PSMA5, PLD1, KYNU, PSENEN, PAK2, HSP90AA1, PNP, PLOD3, SRD5A1, PPARD, NDC80, PLOD2, SERPINE1, RELA, CDK1, MELK, CDK5R1, HPRT1, EZH2, ATIC, PTGR1, EIF5A, GJB2, TUBB4B, GCLM, ADAMTS5, MST1R, AURKA, HS3ST3A1, PLCB3, B4GALT2, HTR1D, POLA2, SPHK1, ERO1A, GJB5, SRPK1, TYMS, ASPH, ARPC3, CCNB1, CDK8, STK24, HCN2, GCLC, PSMB6, SERPINB3, KCNJ14, BCL2L1, USP14, OGFOD1, TXN, HGS, PSMB2, DHCR7, BMPR1B, ACTR2, NRAS, SLC25A10, RRM2, RALA, RPS6KA4, MTHFD1, CDK2, UGDH, TXNRD1, HDAC2, LIG1, MMP11, PLAU, CCL7, RHOC, ACTR3, EPHB2, ADA, ATP1B3, EIF2S1, NUDT1, P3H1, MMP1, EPHA2, AHCY, SEC14L2, NTSR1, COX6B1, GRIN2D
Column: 12967_2024_5138_MOESM2_ESM.xlsx-Table_S10-Table_S10_The_result_of_Spearman_s_rank-order_correlation_between_3S-MMR_score_and_druggable_genes_in_the_TCGA-LUAD_cohort

Genes (54): RAC1, SLC7A8, KCNA10, ACTR2, ARPC4, IL3, CACNA2D2, CHRNA10, CDK6, SLC6A1, ERBB2, HSP90B1, RELA, NISCH, MPL, IDH3A, ACTB, NGF, PROC, SLC1A7, ARPC3, CTPS1, TLR7, ENOX2, CD44, RENBP, GNRH1, ERBB3, SLC6A9, SLCO2B1, GPX2, KIF18A, KCNC4, ACTR3, PLCL1, ITGB7, GRM4, RNASE3, DNM2, FFAR3, PCYT1A, TRIO, GABRQ, PLOD3, KCNH8, CACNA1D, PRKAA2, TLR9, GABRG1, PRKACA, MAP3K11, HAO2, FNTB, DPP4
Column: 12967_2024_5138_MOESM2_ESM.xlsx-Table_S11-Table_S11_The_result_of_Spearman_s_rank-order_correlation_between_3S-MMR_score_and_the_CERES_score

Paper: PMC11017668 (part 2 of 2)
